Paper: PMC6535056
Source: Rummagene, which extracts columns of genes from supplementary tables. Genes are given as human symbols even where the study used another organism, and not in the table's order.

Column: aging-11-101933-s002.docx-0-mRNA
Genes (6): ACTB, CDK1, CXCL8, ITGB1, MMP9, STAT1

Column: aging-11-101933-s001.docx-0-Upregulated_genes
Caption: pancreatic cancer were identified. These upregulated and downregulated significant DEGs were concretely listed in **Table S1**
Genes (723): ABCG1, ABHD17C, ABR, ABRACL, ACSL5, ACTA2, ACTB, ACTN1, ADAM10, ADAM12, ADAM28, ADAM9, ADAMTS12, ADAMTS2, ADAMTS6, ADGRF1, ADGRG6, AEBP1, AGR2, AGR3, AHNAK2, AHR, ALOX5, ALOX5AP, AMIGO2, AMMECR1, ANKRD22, ANLN, ANO1, ANOS1, ANTXR1, ANTXR2, ANXA1, ANXA10, ANXA2, ANXA3, AOC1, AP1S3, APLP2, APOC1, APOE, APOL1, AREG, ARHGAP26, ARHGAP42, ARHGDIB, ARL4C, ARPC1B, ASAP2, ASPH, ASPHD2, ASPM, ATP1B3, B3GNT5, B4GALT5, BACE2, BAIAP2L1, BASP1, BCL10, BCL2A1, BGN, BHLHE40, BICD1, BIK, BMAL2, BPGM, BST2, C19orf33, C1GALT1, C1QB, C1QTNF3, C1orf116, C5orf46, CALD1, CALU, CAMK2N1, CAP1, CAPG, CAPN8, CASP1, CCL18, CCL20, CCN4, CCNA2, CCNB1, CD109, CD300A, CD300LF, CD47, CD52, CD55, CD58, CD86, CD9, CDC42EP5, CDCA7, CDH11, CDH3, CDK1, CDKN2B, CEACAM1, CEACAM5, CEACAM6, CEACAM7, CEMIP, CENPF, CENPK, CENPU, CENPW, CEP55, CERS6, CFB, CFL1, CHML, CHST11, CKAP2, CKLF, CKS2, CLDN1, CLDN18, CLDN2, CLDN23, CLDN4, CLIC1, CMTM3, CMTM6, CNIH4, COL10A1, COL11A1, COL12A1, COL16A1, COL1A1, COL1A2, COL3A1, COL4A1, COL5A1, COL5A2, COL6A3, COL8A1, COL8A2, COMP, CORIN, CORO1C, CORO2A, COTL1, COXFA4L3, CP, CPNE8, CRACD, CRIP1, CST1, CST2, CST4, CSTA, CSTB, CTHRC1, CTSA, CTSB, CTSC, CTSE, CTSK, CTSS, CTTNBP2NL, CXCL10, CXCL14, CXCL3, CXCL5, CXCL8, CXCR4, CYP3A5, DACT1, DCBLD1, DCBLD2, DDX60, DDX60L, DGKH, DHRS9, DIO2, DKK1, DKK3, DLG1, DLGAP5, DMBT1, DOCK5, DPY19L1, DPYSL3, DST, DTL, DUOX2, DUSP5, DUSP6, ECM1, ECT2, EDIL3, EDNRA, EFNA1, EFNA5, EFNB2, EGFL6, EGLN3, EHF, EIF5A2, ELF3, ELF4, ELOVL6, EMB, ENDOD1, ENO1, ENO2, ENTPD1, EPHA4, EPPK1, EPS8, EPSTI1, EPYC, EREG, ERI1, ERO1A, ETS2, ETV1, F5, FAP, FAR2, FAT1, FBN1, FBXO32, FCGR3B, FERMT1, FGD5, FGD6, FHL2, FLNA, FN1, FNDC1, FOSL2, FOXC1, FOXF2, FOXL1, FOXQ1, FSCN1, FXYD3, FXYD5, FZD2, GABRP, GALNT10, GALNT5, GATA3, GBP1, GBP2, GBP3, GCNT3, GDA, GINS1, GJB2, GLI2, GNA15, GOLM1, GPNMB, GPR137B, GPR87, GPRC5A, GPX2, GPX8, GREM1, GRHL1, H2BC5, HAVCR2, HBEGF, HENMT1, HEPH, HILPDA, HK1, HK2, HLA-A, HLA-B, HLA-F, HMGA2, HOPX, HOXA3, HOXB2, HOXB3, HOXB6, HOXB7, HOXC6, HPSE, HRH1, HS3ST1, HSD17B6, HSPA6, ICAM1, ID1, ID3, IER3, IER5, IER5L, IFI16, IFI27, IFI35, IFI44, IFI44L, IFI6, IFIT1, IFIT2, IFIT3, IFITM1, IGF2BP3, IGFBP3, IGFBP5, IGSF6, IL1R2, IL1RAP, IL1RN, INAVA, INHBA, INPP4B, IRAK2, IRF9, ISG15, ISG20, ISLR, ISM1, ITGA2, ITGA3, ITGAM, ITGB1, ITGB2, ITGB4, ITGB5, ITGBL1, ITPR3, JPT1, JUP, KCNK1, KCNN4, KDM5B, KIAA0930, KIAA1217, KIF14, KIF26B, KITLG, KLF2, KLF5, KLF7, KLK10, KPNA2, KRT19, KRT23, KRT6A, KRT6B, KRT7, KRT8, KYNU, LAMA3, LAMA4, LAMB3, LAMC2, LAMP5, LAPTM5, LAYN, LBH, LCK, LCN2, LDHA, LDLR, LEF1, LEMD1, LGALS1, LGALS3, LGALS3BP, LGALS4, LIF, LMO4, LOX, LOXL1, LOXL2, LPAR5, LPCAT2, LRRC15, LRRFIP1, LRRN1, LY6E, LY75, LYZ, MACROD2, MACROH2A1, MAD2L1, MAFF, MAL2, MALL, MAP3K8, MAP4K4, MARCKSL1, MATN3, MBOAT1, MBOAT2, MCUB, MDK, MEGF6, MELK, MELTF, MET, MFAP2, MFAP5, MFGE8, MGLL, MICAL2, MLPH, MMP1, MMP11, MMP12, MMP14, MMP28, MMP7, MMP9, MPZL1, MPZL2, MREG, MSLN, MSMO1, MTMR11, MUC20, MUC4, MUC5B, MUCL3, MVP, MX1, MX2, MXD1, MXRA5, MXRA8, MYL9, MYLK, MYO1E, MYOF, N4BP1, NAV1, NBL1, NCEH1, NCF2, NDC80, NDNF, NEK2, NEK6, NET1, NFE2L3, NHS, NMI, NMU, NOX4, NPC1, NPR3, NQO1, NREP, NRP2, NT5DC2, NT5E, NUAK1, NUSAP1, OAS1, OAS2, OAS3, OLFML2B, OLR1, ONECUT2, OPN3, OSBPL10, OSBPL3, OSMR, PALLD, PAQR8, PARP9, PCDH7, PDLIM3, PDLIM4, PDLIM7, PDPN, PDZK1IP1, PELI1, PERP, PFKP, PFN1, PGK1, PGM2L1, PHLDA1, PHLDA2, PI3, PIEZO1, PKM, PLA2G7, PLA2R1, PLAAT4, PLAC8, PLAT, PLAU, PLAUR, PLD1, PLEC, PLEK2, PLEKHG1, PLPP4, PLS1, PMAIP1, PMEPA1, PNMA1, POGLUT2, PON2, POSTN, PPL, PPP1R18, PPP1R3B, PRC1, PRDM1, PRDX1, PRKCI, PROM1, PRR11, PRR5L, PRRG1, PRRX1, PSMB8, PSMB9, PTBP3, PTGS2, PTPN12, PTPRC, PTTG1, PXDN, PYCARD, RAB31, RAC2, RACGAP1, RAI14, RALA, RAP2B, RAPH1, RASAL2, REG4, RGS1, RGS10, RHBDL2, RHPN2, RIT1, RND3, RNF145, RNF213, RRAS, RRM2, RSAD2, RTP4, RUNX2, S100A10, S100A11, S100A14, S100A16, S100A2, S100A4, S100A6, S100P, SACK1B, SACK1D, SAMD9, SAMD9L, SAT1, SCD, SCEL, SCIN, SCNN1A, SDC1, SDC4, SDR16C5, SEMA3C, SERPINA1, SERPINB2, SERPINB3, SERPINB5, SERPINB9, SERPINH1, SESTD1, SFN, SFTA2, SGMS2, SGPP2, SH3KBP1, SHISA2, SHROOM3, SIPA1L2, SKAP2, SLC11A1, SLC12A2, SLC16A1, SLC16A4, SLC16A6, SLC1A1, SLC22A3, SLC24A3, SLC2A1, SLC2A3, SLC39A10, SLC44A1, SLC44A4, SLC6A14, SLC6A6, SLC7A7, SLC9B2, SLCO3A1, SLFN5, SLPI, SMC4, SMS, SMURF1, SMYD3, SOX11, SOX4, SOX9, SPAG1, SPARC, SPATS2L, SPOCK1, SPP1, SPTLC2, SQLE, SRGAP2C, SRPX2, ST6GALNAC1, STAMBPL1, STAT1, STEAP1, STING1, STS, STX7, STYK1, SUCNR1, SUGCT, SULF1, SULF2, SULT1C2, SYT13, SYTL2, TACSTD2, TAF9B, TAFA5, TAGLN, TAGLN2, TAP1, TAP2, TCN1, TFAP2A, TFF1, TFPI, TGFB1, TGFB1I1, TGFBI, TGFBR1, TGIF1, TGM2, THBS2, THY1, TIGAR, TIMP1, TM4SF1, TMC5, TMEM158, TMEM200A, TMEM45B, TMPRSS3, TMPRSS4, TMSB10, TNFAIP2, TNFAIP6, TNFRSF10A, TNFRSF11B, TNFRSF21, TNFSF10, TNFSF11, TNFSF4, TNIK, TOP2A, TOP6BL, TOX3, TPBG, TPM2, TPM4, TPRG1, TREM1, TREM2, TRIB2, TRIM14, TRIM29, TRIM31, TRIM59, TRNP1, TSPAN1, TSPAN8, TSPO, TUBA1B, TUBA1C, TUBA4A, TWIST1, TYROBP, UBA6, UBE2L6, UBE2S, UHMK1, ULBP2, VCAN, VCL, VDR, VNN1, VSIG1, WDR72, WFDC2, WNT2, WNT5A, XAF1, XDH, XRCC4, YWHAZ, ZG16B, ZNF267, ZNF365, ZNF532, ZNF703, ZWINT

Column: aging-11-101933-s004.docx-0-Downregulated_genes
Genes (166): A1CF, ABAT, ACADL, ACAT1, ALB, ALDH6A1, ALKAL2, ANPEP, AOX1, AQP8, ARSL, ATP4A, BACE1, BHLHA15, BNIP3, BRSK2, BTG2, C5, CA4, CBARP, CBFA2T3, CBS, CCDC110, CCDC69, CCKBR, CELA2B, CHRM3, COCH, CPA2, CPEB3, CRAT, CTH, CTNND2, CTRL, CUZD1, CYB5A, DDC, DMD, DNASE1, DPEP1, DPP10, ECHDC3, ECI2, EGF, ELAPOR1, ENPP1, EPB41L4B, EPHX1, EPHX2, EPOR, ERO1B, ERP27, F11, F8, FGL1, FKBP11, GAMT, GAS2, GATM, GCAT, GLS2, GMNN, GNMT, GP2, GPHA2, GPT2, GSTA1, GSTA3, GUCA1C, HOMER2, HPN, IAPP, IGFBP2, IL22RA1, IMPA2, KCNJ16, KCNJ5, KCNK3, KIRREL2, KLB, KLK1, LGALS2, LIFR, LMO3, LPAR3, MAT1A, MCOLN3, MPP7, MT1G, MT1M, MTUS2, MYCL, MYRIP, NIBAN1, NR5A2, NRG4, NRTN, NUCB2, P2RX1, P4HB, PAIP2B, PAK3, PBLD, PDIA2, PDK4, PDZK1, PEBP4, PEX5L, PIWIL2, PLAAT5, PLCB1, PLCE1, PM20D1, PNLIPRP1, PNLIPRP2, PPID, PRDX4, PRLR, PRSS3, PSAT1, PTGER4, RAB26, RAB3D, RBM20, RBPJL, REEP1, RGN, RNASE1, RNF186, SEC11C, SEL1L, SEMA6D, SERPINI1, SERPINI2, SFTPC, SIDT2, SLC16A10, SLC17A4, SLC1A2, SLC25A15, SLC25A34, SLC25A45, SLC30A2, SLC35G1, SLC39A5, SLC39A8, SLC41A1, SLC43A1, SLC4A4, SOX15, SPAG4, SPX, STC2, SYBU, SYCN, TCEA3, TENT5C, TEX11, TMED6, TMEM52, TMEM97, TPST2, TRHDE, TRIM50, VEPH1, ZG16
